Paper: PMC9464879
Gene lists read by software from the paper's tables and supplementary files (Rummagene). Names were converted to human gene symbols, whatever the organism studied; row order is not kept.

Column: mmc2.xlsx-functional_annotation-Table_S2_Prioritization_of_MS_Risk_Genes_Based_on_Biological_Annotations
Caption: Multimedia component 2
Genes (291): HLA-DRA NCOA5 OS9 CAVIN1 PVR EPS15L1 TNIP3 GALC KASH5 RGS14 TXK NOTCH4 MYNN SLAMF1 KRABD3 TOP1 PHLDB1 AFF1 GPR137 ACTRT3 CACNA1S CENPO TRIM71 ZHX3 OGFOD2 NR1D1 PXT1 TSGA10IP CD5L HOXA1 ETV7 DIPK1A BATF3 IL7R CIMAP1B INAVA UBE2D3 ALDOA CD6 RGS1 GATA3 RREB1 TENT4A CASR ZBTB38 SKAP2 CCR4 LBH EOMES CD40 TNFSF14 LRRC31 FCRL3 PTRHD1 HLA-DQB1 SP110 KIF21B HTR3B PEX13 HLA-A ZC3HAV1L TRMT112 IL22RA2 DKKL1 GPR65 LRP2 MERTK MAPK1 NFKB1 RUNX3 DDAH1 IRF8 MADD RAVER2 TOX2 CYP24A1 CISD2 SLC12A5 GFI1 HLA-DQA1 ESPN CATSPERZ MANBA SMARCA4 LEF1 CCDC88B SLC44A2 GRB2 CD80 MYB TUBD1 ESRRA PLAU CHST12 IRF5 TCF7 MARCHF1 TBX6 AHI1 LPP STAT3 EVI5 PRXL2B TNXB ENTHD1 NDFIP1 PLEKHG5 C4orf36 SYDE2 ILDR1 BRD10 CACHD1 ZGPAT LIME1 CTDSP2 TSPAN31 BRAP PRR5L PHGDH EXTL2 SLC9B2 NPEPPS SANBR VCAM1 FCRL2 ATXN1 UBASH3B RNFT1 SMCR8 TRAF3 PLEC FLII POGLUT1 AGBL2 HTR3A STAT4 IFITM3 CD58 MAPK3 SAE1 MIEF2 CAMK2G ZMIZ1 IQCB1 YPEL3 JAZF1 LIMK2 PLXNC1 TNFRSF1A CSF2RB GNG2 CUX2 LTBR MMEL1 KEAP1 TSFM B4GALNT1 MPV17L2 THRA TIMMDC1 TRAM1 ALPK2 WWOX VMP1 SYPL1 MALT1 EAF2 PRDX5 PHACTR2 DPH5 ZBTB46 ZNF365 JAK1 GRAP2 KIF1B ADCY3 RBM17 FNBP4 TNFAIP8 C1QTNF4 TEAD2 CDH3 PLEK TNPO2 CD86 TOP3A PPA2 LPIN3 AVIL MTCH2 ANKRD55 CD226 TNFRSF25 KPNB1 IFI30 PUS10 IL2RA GPR141 CTSH ZC3HAV1 IL12A BTNL2 IKZF3 MAST3 PIK3R2 MAF EEF1AKMT3 IQGAP1 MYBPC3 TTC34 SLC34A1 FAM76B C1orf52 GRB7 RASGRF1 TGFBR3 WNT9B CDK4 SPRED2 SART1 ARHGAP31 CLEC16A RMI2 ELMO1 METTL1 LRRC34 TRIM14 BACH2 TET2 CAPSL IFNGR2 SLAMF7 NCAPH2 LRRIQ4 MSI2 BCL10 SH2B3 CYP27B1 NLRC5 SLC9B1 VANGL2 TREH IL7 FCRL1 ERG HLA-F FOXP1 RPS6KB1 ZC2HC1A TMEM39A ILF3 CRTC3 CD69 PITPNM2 EXOC2 CLEC2D NUP160 ZBTB16 CXCR5 CBLB MORF4L1 SHMT1 ZNF746 SLC6A16 PLCG1 CDH2 SYT14 PPP4C ATXN2 TYMP BATF RRAS2 SP140 IGSF23 SLC9A8 HORMAD1 POU2AF1 CXCR4 RPAP2 SLC2A4RG TYK2 TSBP1 JADE2 SLC30A7 TAGAP REL CHD6 ZFP36L1 ETS1 MTHFR C3

Column: mmc2.xlsx-functional_annotation-Unnamed_2
Caption: Multimedia component 2
Genes (293): CCR4 REL GPR65 SP140 DKKL1 SKAP2 SMCR8 CTDSP2 TNPO2 MYNN ZC3HAV1 ILF3 IL7R WWOX TGFBR3 TRAM1 RASGRF1 TAGAP PLEKHG5 GALC MSI2 TTC34 GRAP2 EXOC2 CD80 EOMES GATA3 CD69 RPAP2 TCF7 CDH3 C4orf36 NPEPPS UBE2D3 EAF2 PVR VANGL2 TUBD1 MTHFR IQCB1 CLEC2D TSFM IRF5 TSPAN31 JADE2 CASR TNIP3 FNBP4 ETS1 CD40 C1QTNF4 CATSPERZ PRDX5 CD5L METTL1 MMEL1 ZNHIT3 DDAH1 TNFAIP8 KIF21B AFF1 CAVIN1 PITPNM2 CRTC3 JAZF1 PHLDB1 LRRC31 IRF8 HLA-DRA CHST12 TYMP RBM17 GPR141 MANBA RAVER2 ESRRA ADCY3 VMP1 CUX2 CD226 MERTK LIMK2 PHGDH SLC34A1 IGSF23 SYDE2 ESPN GNG2 GFI1 KRABD3 TYK2 B4GALNT1 MAF CLEC16A CAMK2G MTCH2 TRMT112 KIF1B CD6 CACNA1S SP110 IKZF3 BRD10 SYPL1 TENT4A LPP GRB7 MORF4L1 CD86 SLC30A7 PRR5L TMEM39A PIK3R2 TIMMDC1 RGS14 MAPK3 MAST3 AGBL2 CDH2 DIPK1A PPP4C BRAP TSBP1 MPV17L2 SHMT1 EXTL2 TOX2 ATXN1 EVI5 IQGAP1 SLC9B2 TNFRSF25 ETV7 LRRIQ4 IL12A NCOA5 CAPSL CISD2 LRRC34 GPR137 PXT1 HTR3A ZC2HC1A FOXP1 C1orf52 TNFSF14 IFITM3 FCRL1 CXCR4 TNFRSF1A CENPO ATXN2 POU2AF1 ZNF746 TOP1 ENTHD1 LRP2 TRAF3 YPEL3 ACTRT3 LIME1 ZBTB38 ARHGAP31 PLEC TEAD2 VCAM1 BATF CDK4 IL22RA2 SAE1 IL2RA NFKB1 ALPK2 C3 INAVA CCDC88B SH2B3 RPS6KB1 RRAS2 NUP160 ANKRD55 MAPK1 MYB TRIM71 CTSH NOTCH4 RMI2 KEAP1 CACHD1 CYP27B1 TBX6 SMARCA4 PLEK LBH IL7 NCAPH2 FCRL3 FAM76B GRB2 ZFP36L1 SART1 SLC44A2 WNT9B HTR3B PLXNC1 TSGA10IP PLCG1 SLC9B1 THRA SANBR IFNGR2 MIEF2 HOXA1 PLAU NLRC5 LEF1 DPH5 FCRL2 PUS10 ZMIZ1 RUNX3 OGFOD2 HORMAD1 NR1D1 TNXB ELMO1 PHACTR2 AHI1 ERG JAK1 CHD6 RGS1 UBASH3B RNFT1 KASH5 ZBTB46 ZBTB16 HLA-DQA1 STAT4 KPNB1 SLAMF1 AVIL PEX13 RREB1 MYBPC3 SYT14 TET2 LTBR OS9 MALT1 ZHX3 EEF1AKMT3 SPRED2 SLAMF7 BTNL2 EPS15L1 CALR3 SLC12A5 TREH STAT3 TOP3A ALDOA MADD TRIM14 PRXL2B SCO2 CIMAP1B FLII ZC3HAV1L BACH2 HLA-A SLC2A4RG HLA-F IFI30 ILDR1 POGLUT1 BATF3 SLC6A16 CYP24A1 HLA-DQB1 CXCR5 PPA2 PTRHD1 LPIN3 CBLB SLC9A8 TXK BCL10 ZNF365 CSF2RB ZGPAT CD58 NDFIP1

Column: mmc6.xlsx-UNDER_CLINICAL-Unnamed_1
Caption: Multimedia component 6
Genes (5): IFNGR2 C3 CSF2RB THRA CACNA1S

Column: mmc4.xlsx-string_interactions-Table_S4_Summary_of_2094_gene_pairs_from_STRING_database; mmc4.xlsx-string_interactions-Unnamed_1
Caption: Multimedia component 4
Genes (178): CDH3 FCRL3 TSFM CDK4 EXOC6 VTN PLAU CREBBP ADCY3 NFKBIA CD4 CBL CFP CCR4 PIK3CA HLA-DRA MPV17L2 SLC34A1 EXOC2 PRPF6 IFI30 PHGDH CXCR4 CD86 ERG CAMK2G CASR CCND2 TRAF3 FOXP1 CYP24A1 MERTK NECTIN2 IL22RA2 ZBTB46 MALT1 CD58 IL2RB ILF3 TNFRSF1A TEAD2 EP300 GAB1 SOS2 MYB UBASH3B SPI1 ZFP36L1 BATF CDH2 PVR LTBR VANGL2 SLAMF1 CACNA1S VCAM1 LSM7 CD69 IL2RA BCL10 SMARCC2 BATF3 C3 LRP2 MMEL1 GNB3 MAF EPS15L1 CD6 IFITM3 PDGFRB PPARGC1A NFKB1 PLEK TNFRSF25 RREB1 CDKN1B SMCR8 HLA-DQB1 RUNX3 GRB2 KEAP1 STAT3 IRF8 SCO2 GNB4 GNG2 SMARCC1 SF3A2 RALA SLAMF7 SNRPD3 SMARCD3 GATA3 IL10RA CD74 RASGRF1 MAPK1 ZBTB16 SART1 CUX1 TNFSF14 IL12A GNB5 ELMO1 CRTC3 CSF2RB ZC3HAV1 GFI1 SMARCB1 MAP2K2 RIPK1 SLC44A2 SH2B3 PLCG1 GRAP2 STAT4 CCND1 NLRC5 ATXN2 TET2 DOCK2 IQGAP1 NOTCH4 SERPINE1 TBX6 CBLB AHI1 TYMP TCF7 RBX1 CXCR5 MAPK3 CYP27B1 BLNK IKZF3 SHMT1 PLEKHG5 HLA-DQA1 IRF5 NCAPH2 SMARCA4 HLA-F CDKN2C CD226 IL7R IL2 SF3A1 MTHFR THRA TYK2 CD40 TXK REL RRAS2 TRAF2 PHF5A IL7 EXOC4 ESRRA CDH1 RPS6KB1 JAK1 WNT9B CD80 SKAP2 ETS1 ZGPAT LCP2 LEF1 SPRED2 SNRPA1 IFNGR2 PIK3R2 DKKL1 RELB EOMES CUL3

Column: mmc5.xlsx-ALL_DRUG-Table_S5_List_all_of_drug_target
Caption: Multimedia component 5
Genes (27): SLAMF7 IL2RB MAP2K2 IFNGR2 CACNA1S CASR MAPK3 CCR4 CD4 PDGFRB CD86 C3 TYMP THRA IL2RA CDK4 CXCR4 SERPINE1 CD80 KEAP1 JAK1 PIK3CA MAPK1 CCND1 CSF2RB NFKB1 TNFRSF1A

Column: mmc1.xlsx-SNP_GWAS-Unnamed_4
Caption: Multimedia component 1
Genes (139): SLC30A7 IQCB1 TNPO2 BACH2 ZC3HAV1 HLA-DQA1 WWOX ETS1 CD58 LPP ZBTB46 CLEC16A FAM76B SLC9B1 NDFIP1 PHACTR2 TOP3A TYK2 OS9 RUNX3 ATXN1 CBLB SLAMF7 SKAP2 TSFM ETV7 TIMMDC1 TNFRSF1A SLC15A2 TCF7 RGS14 NLRC5 PITPNM2 ERG LRRC34 RPS6KB1 PHGDH AFF1 MPV17L2 TRIM14 IFITM3 GRB2 TTC34 ZFP36L1 NCOA5 CD86 SLC2A4RG JAK1 IFI30 KIF1B ADCY3 PHLDB1 PRXL2B MYBPC3 EXTL2 CSF2RB MERTK SLC9A8 INAVA IQGAP1 WNT9B IL7R CENPO ALPK2 ESPN IFNGR2 TTC33 LBH STAT4 GALC TOX2 MARCHF1 CD40 IKZF1 TBX6 EXOC2 ZBTB38 SAE1 FCRL1 MALT1 SLC44A2 PXT1 RGS1 DKKL1 GATA3 CYP24A1 CD69 STAT3 MAPK1 TXK PRR5L TNXB IKZF3 ZNHIT3 CD226 EPS15L1 JADE2 CARD11 EVI5 BATF ELMO1 CDH3 PLXNC1 SP140 CXCR5 LEF1 TRAF3 AGBL2 VMP1 SMARCA4 TET2 NR1D1 RREB1 TNFAIP8 AHI1 PLEKHG5 JAZF1 CD6 VANGL2 ZMIZ1 IL2RA PUS10 MMEL1 DIPK1A HTR3A SPMIP7 RMI2 GFI1 FOXP1 TGFBR3 CHST12 POU2AF1 TNFSF14 LIMK2 TNIP3 ANKRD55 MTHFR DDAH1 GNG2

Column: mmc3.xlsx-STRING-Table_S3_Multiple_sclerosis_related_genes_after_expand_by_STRING_database
Caption: Multimedia component 3
Genes (193): SART1 TET2 IL2RA CD86 LTBR MAP2K2 SMARCC1 RREB1 CDKN2C ELMO1 TCF7 ATXN2 CBLB CCND1 HOXA1 EXOC2 CDH3 C3 IL10RA PHF5A TNFRSF25 MTHFR TRIM71 MAPK1 ETV7 CD80 CASR PVR CDKN1B MERTK STAT3 CXCR4 SOS2 RRAS2 JAK1 ZC3HAV1 SMCR8 SMARCD3 CFP SLC44A2 IRF5 RBX1 HLA-DRA SMARCB1 MALT1 FCRL3 NCOA5 LRP2 CYP27B1 MANBA ILF3 GRAP2 SLAMF7 ZGPAT NCAPH2 LPIN3 NECTIN2 KEAP1 GFI1 LIMK2 CD74 SPRED2 CBL IL2RB CD226 ADCY3 EOMES WNT9B MPV17L2 LSM7 EP300 CYP24A1 VANGL2 CSF2RB MAF BATF3 IFI30 IL2 CAMK2G PLAU GAB1 CCDC88B CENPO SHMT1 CREBBP CCND2 ESRRA TEAD2 FCRL1 SH2B3 SNRPA1 TRAF2 PPARGC1A GNB3 TXK NLRC5 ERG RASGRF1 PLCG1 TYMP ZFP36L1 NDFIP1 GNB4 TYK2 THRA MYB GNG2 IL12A IL7R VTN CDH2 CD58 GRB2 TGFBR3 PIK3CA CXCR5 PIK3R2 IQGAP1 CUL3 TSFM PDGFRB LEF1 DDAH1 CACNA1S ZBTB46 TBX6 MSI2 TRAF3 SF3A1 NFKBIA GNB5 AHI1 NOTCH4 ZBTB16 SLAMF1 TNFRSF1A PLEK STAT4 SERPINE1 UBASH3B BATF CD69 SNRPD3 SPI1 IL22RA2 CD6 ETS1 SMARCA4 PRPF6 PHGDH MAPK3 CCR4 FOXP1 CD4 MMEL1 RALA SCO2 IFITM3 CDK4 HLA-DQA1 HLA-F BLNK IKZF3 CDH1 RELB REL DOCK2 SMARCC2 CUX1 EXOC6 EXOC4 NFKB1 VCAM1 RIPK1 IRF8 PLEKHG5 RPS6KB1 DKKL1 GATA3 SKAP2 AFF1 BCL10 SF3A2 CD40 IL7 LCP2 RUNX3 IFNGR2 TNFSF14 HLA-DQB1 SLC34A1 CRTC3 EPS15L1
